Paper: PMC9450975
Gene lists read by software from the paper's tables and supplementary files (Rummagene). Names were converted to human gene symbols, whatever the organism studied; row order is not kept.

Column: KBIE_13_2080422.nxml--Name
Caption: System (Bio-Rad, California, USA). The primer sequences used for qRT-PCR analysis were shown in **Table 2**  The primer sequences used for qRT-PCR analysisGAPDHLCN2S100A8IL1R2TLR4IFNGCAMPCTSGELANELTFMMP9MPOPADI4S100A12S100A9SLPI
Genes (16): CAMP CTSG ELANE GAPDH IFNG IL1R2 LCN2 LTF MMP9 MPO PADI4 S100A12 S100A8 S100A9 SLPI TLR4
